Paper: PMC7536426
Source: Rummagene, which extracts columns of genes from supplementary tables. Genes are given as human symbols even where the study used another organism, and not in the table's order.

Column: 41598_2020_73432_MOESM1_ESM.docx-1-Target
Caption: NMR data were identical with those previously reported14, 15. The 1H NMR (Supplementary Fig. **S1**)  Supplementary Information
Genes (6): CCND1, GAPDH, HPRT1, RIPK1, STAT3, VEGFA
